Paper: PMC9295751
Source: Rummagene, which extracts columns of genes from supplementary tables. Genes are given as human symbols even where the study used another organism, and not in the table's order.

Column: pnas.2200230119.sd06.xlsx-Dataset_S6-Protein_symbol
Genes (192): MIA2, KHSRP, TMEM132B, ILF3, PPFIBP1, KNL1, KDM4E, HRH3, CSF2RB, SPMAP2, H1-2, HNRNPA1, RPL17, IMPA1, LEKR1, PARG, NCOA5, H1-10, TMEM260, PRPF19, TAF1D, SPTBN1, GOLGB1, POLR3C, RIN1, SERBP1, CELF1, FUBP3, SRP72, DRC3, ACLY, PFKFB1, BCL9L, YBX3, SRMS, HMCN1, NRAS, ATP6V0D1, PACSIN2, FUS, OSCP1, NPAS3, UTY, HTR3A, ANKEF1, HP1BP3, CD244, TBC1D9B, IPO8, VIP, PTBP1, GRSF1, TNFAIP6, RPS4X, DDX1, RTCB, ATP5F1A, AVPR1A, ANKRD36B, EML6, FGFR1, SETD2, COL11A2, MED14, CAPRIN1, HNRNPK, SIGLEC11, IRF3, DHX9, IGF2BP2, XRCC5, PABPC1, RPS6, H1-0, MGAT4B, ACYP1, NECAP1, RPS8, LCMT1, SNRNP70, PDIK1L, ARMC5, NUMA1, KHDRBS1, PRAMEF10, HRNR, SUPV3L1, HUWE1, REV1, ZFYVE9, RPL7, HNRNPL, HNRNPDL, DDX5, THRAP3, TRAPPC11, GIMAP4, RINL, HNRNPA0, PRMT2, FUBP1, EDF1, CDC42BPA, TUBB1, PHB2, HS3ST2, FAM47C, KIR2DS4, GPD2, RPS2, MYO15B, PIK3CG, SEMA3C, KIF16B, FAM234B, LRRC9, NOTCH1, UBL7, ARHGEF28, ETFB, SUCLA2, CHAF1A, PTK6, HPSE2, TBX19, RPL4, PCDHGB3, PRPF3, RPS3A, CC2D2B, TNNI2, SYNCRIP, DARS1, SSB, G3BP2, UBR5, SUN5, BRD4, PARM1, TOP1, XRN2, SHQ1, MAPKBP1, HNRNPUL1, HNRNPU, IGF2BP3, ZNF324, FSIP2, ANKHD1, HAL, GOSR2, MAN1A2, IGSF10, ZNF532, PPP4R3A, WARS1, TDRD15, RHPN2, RALY, HSPA9, TECTA, PLPPR4, KDM2A, NTSR2, AGAP1, ZNF229, SNX15, POLDIP3, CCDC170, DHX15, PIP4K2A, IFI16, ASPM, DNAH3, ELSPBP1, CCDC86, TSR1, RPL13A, RPL8, VPS37A, WDR20, CYS1, ARPC4, SFPQ, DRC11, UQCRH, HNRNPF, AFDN, GPR108, MLH1, SNRPA, P2RX1

Column: pnas.2200230119.sd02.xlsx-shRNA_control_vs_BMOR_shRNA_2-gene_name
Genes (901): IER3, B4GALT2, DUSP23, ACOX2, SPRY4, WBP2, NCS1, RCN3, GABARAPL1, HERPUD1, MAN1A2, LOXL4, TRAF2, TSPAN9, BCL6, WNT10B, RIC8A, PLXNA3, BCORL1, PHC2, CNTNAP1, PKP3, WIZ, FAM131A, HLA-DPA1, CHD9, P3H1, SARS1, CENPI, EPHB4, MSLN, APLN, CCDC149, SDK1, TENM3, COL5A1, PDIA4, FAM133B, NDRG1, DVL1, STAT5A, HMGA1, EPS8L1, H1-4, ZFAND3, SGMS2, ECHDC2, GRB10, CERCAM, ADAM8, SHROOM3, AGAP3, SDF4, ZFP36, ISG15, BAHCC1, MSN, CDKN1A, CABP1, NEB, PPP2R2C, TEAD3, GNA15, SACK1A, EIF4A3, BRD10, ZNF467, GCDH, NIBAN1, FCHSD1, MNMIP1, PPDPF, AXIN1, PDE2A, COL6A1, BTBD9, XYLT2, LHX6, FBXL17, IQGAP3, HLA-DPB1, SORBS3, WDR1, FRMD6, KNOP1, GALNT18, PKIB, SLC25A6, PPP1R12A, NRBP2, DLG3, SLC27A4, CTBP2, NSD2, ZNF114, CSGALNACT1, G6PD, POFUT2, ATG4A, PCGF1, TNFRSF1B, NDFIP2, SF3B4, TRIP10, ARID4A, ZBTB20, SPDEF, SEPTIN9, NOMO2, PM20D2, PLAAT4, EGFL7, P4HB, NFKBIE, SDC4, VEGFA, FOXA1, CCNA1, SSH1, KIF1C, SYT15, TRAF4, LAS1L, H2BC12, CCN3, ELF3, WDR5, AREG, OTULINL, IL1R1, DAG1, PLCB3, DVL3, NFIA, CPS1, ARHGAP33, RARG, TPCN1, ZC4H2, KCNIP3, TOR4A, ITPR3, MYL2, ACTA1, CTSF, B4GALNT1, TAF3, DPP7, DEDD2, PBX2, KLHL17, CPQ, TRAF1, FBXO9, GALNT5, FAM20C, COLGALT1, ZNF302, RAPGEF3, KCNIP2, CTSB, PARVA, BRCA1, APCDD1L, FN1, IDO1, SLAMF7, P2RY2, AZGP1, SCG2, MALL, PTPRE, GPX3, C10orf90, ZYX, TENT4B, SLC16A3, SEPTIN4, MAP3K6, RAB35, SULT1C2, COPZ2, KRT7, TANC2, NRP1, GPRC5A, SMIM10, COL8A1, CST6, KLF13, SLC22A1, AFF3, MIEF2, NR4A1, TGFBR2, SLC2A1, B4GALT6, IGFBP3, DNAJC22, BST2, GAN, SELENBP1, ACBD7, CSF2, MYDGF, MED20, CNTN1, MATK, PAM, SPRED3, LAMA3, BACH2, EZH2, GIPC1, BCL9L, SAA1, ST3GAL4, PLBD1, STMN3, DBF4B, PPIE, NUMBL, SERPINE1, CASZ1, OASL, CMYA5, ODF2, GRB2, BNIP3, HES2, FAM114A1, ATAD3A, IRS2, RXRA, NINJ1, NACC2, DENND1C, GPR68, SLC19A1, CLDN1, SLC4A11, CCDC88A, EEA1, TNS2, CCNG2, HOMER1, SEMA3B, SH3BP2, S100A2, PKD1L2, SEC16B, SLC35E2B, MYL3, LSS, TBL1X, ANTXR2, SOD3, MEX3C, TRAF3, PHIP, PLEKHG3, AGRN, CHMP6, CSRP3, PLPP2, DAAM2, UBE2D2, FRA10AC1, PANX2, ATN1, AKAP12, BCL11A, SECTM1, RNF112, EDF1, CLDN4, MAGED2, TCF4, FURIN, LAT2, ADGRE5, MED22, MID2, PEAR1, GRB7, CCND3, CC2D1B, CADM2, APEH, SLC6A8, OTUD1, RTN4R, ANGPTL2, DNAH2, CCDC91, NELL2, PTGS1, GIPR, MICA, PTPRJ, MCAM, MAP9, ATF3, PITPNM2, DMBT1, TNFSF9, NXF3, PSRC1, ZNF185, GJB2, ADCY9, GIGYF1, ZNF710, QSOX1, TOP3A, LGR5, MPP1, PYGM, SAMD13, CST7, TMEM45A, CDC45, PBXIP1, C1orf159, ATP6AP1, PLXNA1, FUS, ECHDC3, TICAM1, S100A6, ELF4, CTSL, ADAMTS15, JUP, SREBF2, RSF1, ESF1, BTC, S100A16, CDK16, NOS3, CEP170B, CD82, EID2B, KRT80, CHST11, SPDYE5, CYC1, DNAAF2, H1-2, PLCB2, HIVEP2, PRKCD, AASS, CD99L2, MAST4, TMEM156, GFAP, NALF1, CD74, LPAR1, PANK4, ARHGEF9, TFEB, VNN1, RASSF4, SH3GL1, RANBP3, SEMA6B, H3-7, CYP1B1, SREK1, CXCL8, NSDHL, DES, RORA, RINL, GALNT2, IL6, PHRF1, PTK2B, SEMA7A, LMNA, TESMIN, PRX, LAMA5, DDX18, CDC42EP4, FCGBP, ABI3BP, VPS28, BMP1, MZT1, H2BC4, MPHOSPH8, ZIC2, GBF1, CTSS, VSTM2L, ZNF100, SCNN1A, GPNMB, VCP, NMB, HID1, BIRC3, SOCS3, RIC3, ONECUT2, ATP9B, TMEM164, OS9, ADD2, FAAP100, KIFC1, KLHDC8B, TSPAN15, FAM161A, ATP2C2, SMPD1, TMEM144, SAMD5, BAK1, CCDC74A, TOR3A, RASSF7, BBX, ECE1, TNFRSF1A, GNAI2, PCSK9, RRAD, ANKRD26, DPYSL3, SKI, CABYR, CCDC102B, RBM25, RPL3L, ANKRD11, CD14, PELI2, COL18A1, SCARF1, CDK9, SEC24D, ITGB5, PLEK2, BIK, SH2D6, CERS4, CWF19L2, MPC1, LPIN3, FOXP4, BBC3, USP18, EPHA6, COQ8A, XDH, KDM4B, TXNIP, DENND2D, FGFRL1, POU3F2, UBE2O, PDP2, VLDLR, UBA7, PIM3, TMEM184B, RCSD1, SDC3, SEC62, MXRA8, PCBP3, LRRC58, BHLHE40, MICAL2, KRT19, UNC13A, ECPAS, CXCL3, COL9A2, FAM13C, IL7R, LFNG, CHRNA1, TCF3, PLOD1, USP16, UIMC1, DDIT4, TMEM54, OSBPL10, ACSL1, FAT3, MIGA2, DHRS2, UBAP2L, INTS11, SSNA1, TCERG1, KLHDC9, NAP1L3, ALDH3A1, CXCL1, TMCC3, UBL3, CTDSP2, EHD1, SH3TC2, SERINC2, SHROOM1, PCLO, MST1R, TNIP3, H2BC18, UBE2D1, PPFIA4, CRIP2, SCARA3, LRP10, MAP1B, CALM3, GPAA1, ZNF862, RHOG, IRF7, CDCP1, NRARP, PODXL2, PARM1, CXCL2, DDX21, ZC3H12A, DUSP6, MINK1, LDLR, KAT6B, VSIR, NEXN, DBNL, SYT16, CPA3, GLS, RAB11FIP2, ELOVL1, SUSD3, QSOX2, OSBPL5, TNFSF15, IL1B, POU6F1, CCDC112, EBI3, VWCE, COL6A3, EFHD2, NPAS3, LMF2, AOPEP, MRC2, NHERF1, PDE4DIP, SLC40A1, GPAT4, PTGES, KIF13B, ROCK1, ZFP90, RPS6KA4, VCAN, SBNO1, DENND3, ULK1, PNISR, ARC, AGPAT2, FRMD4A, MCM5, ARTN, SIGMAR1, NCOR2, NECTIN1, CSRP1, ARHGDIA, GRAMD1A, RRAS, LAMC2, MEF2C, ANAPC2, TUBGCP6, MEF2D, GPR132, ITGB4, C2CD4C, PARP8, NOTCH1, LDHD, TNS3, NRXN3, TMEM92, ACAP3, NEMF, COL4A5, ELOVL6, WDTC1, EHBP1L1, SMTN, CABLES2, FHIP2B, ZNF573, PPIG, PLEKHB1, B4GALT1, CCSER1, DHCR7, CDK18, DMKN, NIBAN2, GARNL3, ST6GAL1, INPPL1, TNIP1, PLIN3, ERN1, SERPINH1, IGSF3, SLC44A2, RIBC2, ELFN2, NICOL1, RNF41, AAK1, KCNK1, TSPAN14, TMT1A, ARID3A, FZD1, PTPRR, ANXA6, EDA, R3HCC1, SH2D3A, LAMA1, SREBF1, ITK, FCHO1, TLE2, HSD17B6, SLC37A2, TROAP, KRT15, FAM217B, HCLS1, TENM2, MAPK3, CNPY3, ATP2B4, ARSL, UBL4A, MAFF, IL32, MKI67, DUSP1, DDX23, UROS, NELFB, LRIF1, ABCA2, CTNNA1, GLUL, LHFPL2, CIZ1, FOS, CPNE7, RAB5B, CFD, CHST15, NRBP1, CCM2, CARD11, FAM219A, STIP1, PIF1, SCNN1D, BATF3, CYTH4, XKR8, CLIC3, ZFHX3, EHD2, SNRNP25, VAMP8, NADK, HSPG2, BMAL1, PFDN2, ITGA5, PMAIP1, ZNF251, MYBPC1, CYP27A1, GJC1, SBNO2, WAS, SLC7A7, RASD1, ZNF292, TSC22D3, MYADM, YPEL2, GPR153, TNS4, MARVELD2, TJP3, RAC2, RERE, CPTP, PFKL, EVI5L, CAVIN3, TRNP1, PLK1, HLA-DRA, SOX4, TNK2, PTPRF, AGR2, EYA1, ANKRD52, KDM5C, FAM156A, CCNL2, IL1RAPL1, AUTS2, TBC1D2, CDH11, THBD, PTGS2, PRRC2C, ZBTB7B, P4HA2, GPRC5C, SH3BGRL3, ST3GAL5, CNN1, MAP7D1, ESPL1, GLB1L2, PBX4, EMP1, IFNLR1, UBE2H, KLF11, MAD2L2, DNAJB5, SERPINA1, BAZ2B, ESAM, INSIG1, ARHGAP24, CPED1, ABCC9, ANKRD44, IZUMO4, B3GALT5, ASB2, ZNF385D, SLCO4A1, SEMA4D, MMP14, FBXW5, ERRFI1, EHD3, EMD, TMEM45B, VAT1, CDCA3, GNL3L, SLC16A1, PTPRU, FPR1, ATP1A1, PLPPR2, SLFN13, FKBP5, SEMA4B, TCF12, SRGAP2, SF1, BMP2, SLC4A7, EGR1, MKRN3, B3GNT5, TGM2, GMPR, CCNB3, HSD17B2, IL17RE, RAC3, ATOH8, HES1, CPA4, PRKCZ, STC1, DHCR24, MPZL1, ACP5, KYNU, SPP1, TK1, CLDN23, CDKN2D, SCIN, H1-0, UBE3A, DNM2, BCL3, RBFOX3, TRIM26, CTSZ, PARD6B, EPS8L2, YPEL3, EPB41L4A, LLGL2, GCC2, VGLL3, SPANXB1, FBXO2, MAPKAPK3, MAGED1, CDC20, GPAT3, H6PD, LTBR, PTGES2, LEKR1, NRCAM, PLAT, TLN1, ANGPTL4, GPR107, CREB3L1, A4GALT, NFIB, MELTF, CSF1, MAPK13, ADGRF5, SNAPC2, GAS2L1, FHDC1, CA3, TRIM3, ADGRG1, HGSNAT, RADX, HMGCS1, TMEM52, GTF2IRD2B, TAF1C, HSPA1A, PMEPA1, SERPINB9, INHBA, PLEKHG2, STON2, NES, FPGS, ECM1, EFEMP1, HSPA5, PDCD7, SH3PXD2A, VPS13C, TSPAN4, MAP4K4, LDB2, WNT7B, NUDT18, FBXO33, SYTL1, NAMPT, PRKACA, GNB1, HSPB1, FAM241B, SIRT6, CTHRC1, SPATA6L, GDI1, PCSK1N, F2RL3, ZMIZ2, LAMA4, HDGFL2, TECPR1
